Paper: PMC9578707 (part 4 of 11)
Gene lists read by software from the paper's tables and supplementary files (Rummagene). Names were converted to human gene symbols, whatever the organism studied; row order is not kept.

Column: elife-81398-fig2-data4.xlsx-S0080-A1-Symbol
Genes (1145): A3GALT2, ABHD2, ACP3, ACVR1, ACVR1B, ACVR1C, ACVR2A, ACVRL1, ADCK2, ADCK5, ADIG, AGER, ALCAM, ALK, AMIGO1, AMIGO2, AMIGO3, AMN, ANTKMT, ANTXR1, AP5S1, APCDD1, APCDD1L, APLP1, APLP2, APMAP, APOL4, APP, AREG, AREL1, ARHGAP42, ARL10, ARMC10, ARMCX2, ARMCX3, ARSD, ASGR2, ATPSCKMT, AVL9, AXL, BAMBI, BCAM, BDNF, BET1, BET1L, BLTP1, BMPR1A, BMPR1B, BOC, BRICD5, BST2, BTC, BTLA, BTN3A1, BTN3A2, BTN3A3, BTNL8, BTNL9, C2CD2L, CABP7, CADM1, CADM2, CADM3, CADM4, CALN1, CALY, CCDC107, CCDC136, CCDC167, CCDC47, CCL5, CCL7, CD109, CD163L1, CD164, CD164L2, CD180, CD1A, CD1D, CD200R1, CD207, CD22, CD226, CD244, CD247, CD248, CD27, CD274, CD276, CD28, CD300E, CD300LD, CD300LF, CD300LG, CD302, CD320, CD33, CD3G, CD40, CD44, CD46, CD55, CD58, CD59, CD6, CD68, CD69, CD70, CD72, CD74, CD79B, CD80, CD83, CD84, CD86, CD93, CD96, CD99, CD99L2, CDCP1, CDH1, CDH10, CDH12, CDH15, CDH16, CDH17, CDH19, CDH2, CDH20, CDH23, CDH24, CDH26, CDH3, CDH4, CDH7, CDH8, CDHR1, CDHR2, CDHR3, CDHR4, CDHR5, CDON, CDRT15L2, CEACAM1, CEACAM20, CEACAM21, CEACAM3, CEACAM4, CEACAM7, CEMIP2, CEND1, CHIC1, CHIC2, CHL1, CHST9, CIP2A, CISD2, CKAP4, CLEC10A, CLEC12A, CLEC12B, CLEC14A, CLEC17A, CLEC1B, CLEC2A, CLEC2L, CLEC4A, CLEC4C, CLEC4E, CLEC4G, CLEC4M, CLEC9A, CLMN, CLSTN1, CLSTN2, CLSTN3, CNMD, CNPPD1, CNTFR, CNTNAP2, CNTNAP3, CNTNAP4, CNTNAP5, COL13A1, COL17A1, COL25A1, COLEC12, CR1, CR2, CRB2, CRB3, CRELD1, CRYAB, CSF1R, CSF2RA, CSF2RB, CSMD1, CSMD2, CSMD3, CSPG5, CTLA4, CTXN1, CTXN2, CUZD1, CX3CL1, CXCL16, CYYR1, DAG1, DCAF17, DCAKD, DCBLD1, DCBLD2, DCC, DCP1B, DDR2, DENND1A, DENND3, DEUP1, DEXI, DGCR2, DLK1, DLK2, DLL1, DLL3, DLL4, DMRT2, DMXL2, DNAAF10, DNAJB14, DNAJC1, DNAJC10, DNAJC11, DNAJC15, DNAJC16, DNAJC18, DNAJC30, DNAJC4, DNAJC5, DNAJC5B, DNER, DOK7, DONSON, DOP1A, DPH7, DSC1, DSCAM, DSCAML1, DSG1, DSG2, DSG3, DYRK2, DZIP3, EDA, EDA2R, EEF1E1, EFNA3, EFNA4, EFNA5, EFNB1, EFNB2, EFNB3, EGF, EIF3L, ELAPOR1, ELAPOR2, ELFN1, ELFN2, ELMOD1, ELP6, EMD, ENG, ENTREP1, EPB41L3, EPCAM, EPGN, EPHA10, EPHA2, EPHA7, EPHB1, EPHB3, EPHB4, EQTN, ERLN, ERMAP, ERVV-1, ESAM, ESYT2, ESYT3, EVA1C, EVC, EVC2, EVI2A, EXD2, F11R, F3, FAM163A, FAM163B, FAM171A1, FAM171A2, FAM187A, FAM187B, FAM209A, FAM234A, FAM3A, FAM3B, FAM3D, FASLG, FAT2, FAT3, FCAMR, FCAR, FCER2, FCGR1A, FCGR2A, FCGR3B, FCRL1, FCRL4, FCRL5, FCRL6, FCRLA, FER1L6, FGFR1, FGFR2, FGFR3, FGFR4, FGFRL1, FIG4, FLRT1, FLRT2, FLRT3, FLT1, FLT3, FLT4, FNDC3A, FNDC3B, FNDC4, FNDC5, FNDC9, FOCAD, FOLR2, FRAS1, FREM2, FRMD3, FRMD5, FSD1L, FUT3, GFRA1, GFRA3, GFRAL, GHR, GINM1, GLCCI1, GLIPR1, GLT8D1, GP1BA, GP1BB, GP2, GP5, GP6, GP9, GPA33, GPATCH2L, GPC1, GPC3, GPC4, GPIHBP1, GPNMB, GPSM2, GRAMD1B, GRAMD1C, GRAMD2B, GREB1, GULP1, GYPA, GYPB, GYPC, GYPE, HACL2, HAPLN3, HAVCR1, HAVCR2, HBEGF, HBS1L, HCST, HEG1, HEPACAM, HERPUD2, HHLA2, HILPDA, HJV, HLA-B, HLA-C, HLA-DMA, HLA-DOA, HLA-DOB, HLA-DPA1, HLA-DPB1, HLA-DQA1, HLA-DQB1, HLA-DQB2, HLA-DRB5, HLA-E, HRK, HTATIP2, ICA1, ICAM1, ICAM2, ICAM3, ICAM5, ICOS, ICOSLG, IER3, IFI6, IFNGR1, IFNLR1, IFRD1, IFRD2, IGDCC3, IGDCC4, IGF1R, IGF2, IGF2R, IGFALS, IGFLR1, IGSF11, IGSF23, IGSF3, IGSF5, IGSF8, IGSF9, IGSF9B, IL10RB, IL11RA, IL12A, IL12RB1, IL12RB2, IL13RA2, IL15RA, IL17RA, IL17RB, IL17RC, IL17RD, IL18R1, IL18RAP, IL19, IL1R1, IL1R2, IL1RAP, IL20RA, IL20RB, IL21R, IL22RA1, IL27RA, IL2RB, IL2RG, IL31RA, IL33R, IL36R, IL3RA, IL4R, IL5RA, IL6R, IL6ST, ILDR2, INSR, INSRR, INTS2, IQCF1, IQCF3, IQCF5, ISLR2, ITFG1, ITGA2, ITGA2B, ITGA3, ITGA4, ITGA6, ITGA7, ITGA8, ITGA9, ITGAE, ITGAM, ITGAV, ITGAX, ITGB2, ITGB3, ITGB4, ITGB5, ITGB7, ITGB8, ITM2A, ITM2B, ITM2C, ITPRIP, ITSN1, IZUMO2, JAG1, JAG2, JAM2, JAM3, JPH1, JPH2, JPH3, JPH4, JTB, KANSL1L, KASH5, KDR, KHDC1, KIAA1549L, KIAA2013, KIR2DL3, KIR3DL2, KIRREL1, KIRREL2, KITLG, KL, KLRC1, KLRC2, KLRD1, KLRF2, KLRG1, KLRG2, KREMEN1, KREMEN2, KTN1, L1CAM, LAG3, LAT, LAX1, LAYN, LDLRAD1, LDLRAD3, LDLRAD4, LEMD1, LENG8, LIFR, LILRA1, LILRA6, LILRB2, LILRB3, LILRB4, LINGO1, LINGO2, LINGO3, LINGO4, LITAF, LMAN1, LMAN2, LMO7, LMTK1, LMTK2, LMTK3, LRBA, LRCH1, LRCH3, LRCH4, LRFN2, LRFN5, LRIG1, LRIG2, LRIT1, LRIT2, LRP1, LRP11, LRP12, LRP1B, LRP3, LRP4, LRP6, LRP8, LRRC15, LRRC24, LRRC25, LRRC26, LRRC3, LRRC32, LRRC37A2, LRRC37A3, LRRC3B, LRRC3C, LRRC4, LRRC4B, LRRC4C, LRRC52, LRRC53, LRRC66, LRRC70, LRRN2, LRRN3, LRRN4, LRRN4CL, LRRTM1, LRRTM3, LRRTM4, LRTM1, LRTM3, LSAMP, LST1, LTBR, LTK, LY6D, LY6E, LY6G5C, LY6G6C, LY6G6D, LY6G6F, LY6K, LYNX1, LYPD3, LYPD5, LYVE1, M6PR, MADCAM1, MAGEA4, MAGED4, MAGED4B, MAGEH1, MAMDC4, MANSC1, MANSC4, MARCO, MCAM, MDFIC, MED23, MEGF10, MEGF11, MEGF8, MEGF9, MERTK, MET, MFAP3, MFAP3L, MFRP, MIA2, MICB, MIMS1, MINAR1, MINAR2, MKKS, MLANA, MLEC, MLLT10, MOSPD2, MPEG1, MPHOSPH10, MPL, MPZ, MPZL2, MR1, MRAP, MRAP2, MRC2, MSLN, MSR1, MTDH, MUC1, MUC12, MUC21, MUC22, MUC3A, MUC4, MUCL3, MXRA8, MYOF, NBAS, NBEA, NCEH1, NCLN, NCMAP, NCR1, NCR2, NCR3, NDN, NDUFC2-KCTD14, NECTIN1, NECTIN2, NECTIN4, NEGR1, NEO1, NETO1, NETO2, NGFR, NLGN2, NLGN3, NLGN4Y, NOTCH1, NOTCH2, NOTCH4, NPDC1, NPHS1, NPHS2, NPR2, NPR3, NPTN, NRG1, NRG2, NRN1, NRROS, NRXN1, NRXN3, NSG1, NTM, NTRK1, NTRK2, NTRK3, NUAK2, NXPE1, OLR1, OSBPL5, OSBPL8, OSCAR, OSMR, OSTM1, OTOF, PACRG, PALD1, PARM1, PARVA, PCDH1, PCDH10, PCDH11X, PCDH12, PCDH17, PCDH18, PCDH19, PCDH7, PCDH8, PCDHA1, PCDHA12, PCDHA13, PCDHA3, PCDHA4, PCDHA6, PCDHA7, PCDHAC2, PCDHB1, PCDHB11, PCDHB13, PCDHB14, PCDHB15, PCDHB2, PCDHB3, PCDHB5, PCDHB7, PCDHGA1, PCDHGA11, PCDHGA12, PCDHGA3, PCDHGA5, PCDHGA7, PCDHGB1, PCDHGB2, PCDHGB3, PCDHGB4, PCDHGB5, PCDHGB6, PCDHGC4, PCDHGC5, PDCD1, PDCD1LG2, PDGFRA, PDGFRB, PDLIM5, PEAR1, PECAM1, PFDN1, PGRMC1, PGRMC2, PI16, PIANP, PIGR, PIK3IP1, PILRA, PILRB, PKHD1L1, PLAAT1, PLAAT2, PLAAT4, PLAUR, PLIN1, PLIN5, PLSCR4, PLSCR5, PLVAP, PLXDC1, PLXNA1, PLXNA2, PLXNA3, PLXNA4, PLXNB2, PLXNB3, PLXND1, PMEL, PMEPA1, PNLDC1, PODXL, PODXL2, PPFIA1, PPP1R3A, PRAP1, PRIMA1, PRND, PRNP, PROCR, PROS1, PRRG1, PRRG2, PRRG3, PRRG4, PRUNE2, PSCA, PTGFRN, PTPRA, PTPRB, PTPRD, PTPRF, PTPRG, PTPRH, PTPRJ, PTPRK, PTPRM, PTPRN2, PTPRQ, PTPRR, PTPRS, PTPRT, PTPRU, PTPRZ1, PTTG1IP, PVR, PVRIG, RAET1E, RAET1G, RAET1L, RAMP1, RAMP2, RCAN2, RDH16, RECK, RELCH, RELL1, RELL2, RELT, RET, RGMB, RGSL1, RMDN2, RNF112, RNF122, RNF144A, RNF144B, RNF148, RNF149, RNF152, RNF167, RNF180, RNF183, RNF222, RNF24, RNF43, ROBO1, ROBO2, ROBO4, ROR1, RPGR, RPRM, RTBDN, RTL1, RTN4R, RTP1, RTP2, RTP3, RTP4, RYK, S100A10, SAMD5, SAYSD1, SCARA3, SCARA5, SCARB2, SCIMP, SDK2, SECTM1, SEL1L, SEL1L2, SELE, SELENOK, SELL, SELP, SELPLG, SEMA4A, SEMA4B, SEMA4C, SEMA4D, SEMA4F, SEMA4G, SEMA5A, SEMA5B, SEMA6A, SEMA6B, SEMA6C, SEMA6D, SEMA7A, SEZ6L, SEZ6L2, SGCA, SGCB, SGCG, SGCZ, SH3TC1, SHISAL1, SHISAL2A, SHISAL2B, SHLD2, SIGIRR, SIGLEC1, SIGLEC10, SIGLEC11, SIGLEC12, SIGLEC14, SIGLEC15, SIGLEC5, SIGLEC6, SIGLEC7, SIGLECL1, SIGMAR1, SIRPA, SIRPB1, SIRPG, SIT1, SLAMF1, SLAMF6, SLAMF8, SLAMF9, SLFN12L, SLIT2, SLITRK2, SLITRK3, SLITRK4, SLITRK5, SLITRK6, SMAGP, SMCO3, SMCO4, SMG8, SMG9, SMIM1, SMIM10, SMIM12, SMIM14, SMIM19, SMIM2, SMIM20, SMIM22, SMIM5, SMOC2, SNPH, SORCS1, SORCS2, SORCS3, SORL1, SPACA1, SPATA3, SPATA31D1, SPATA31E1, SPATA31F1, SPATA9, SPEM1, SPINT1, SPINT2, SPRED1, SPRED2, SPRY1, SPRY2, SPRY3, SPRY4, SSBP2, SSMEM1, ST14, STAB2, STX10, STX12, STX16, STX18, STX1B, STX2, STX3, STX5, STX6, STX7, SUSD1, SUSD2, SUSD3, SUSD4, SUSD6, SYBU, SYT14, SYT15, SYT2, SYT3, SYT6, SYT7, SYT8, SYT9, TAPBPL, TAX1BP1, TBC1D23, TBC1D3, TBC1D30, TBC1D7, TCTA, TCTN2, TCTN3, TECTA, TENM1, TENM3, TEX101, TEX264, TEX29, TFRC, TGFA, TGFBR1, THAP4, THBD, THSD1, THSD7A, THSD7B, THY1, TIE1, TIMD4, TLR1, TLR10, TLR3, TLR5, TLR7, TLR8, TMCO2, TMCO5A, TMED1, TMED10, TMED2, TMED3, TMED4, TMED5, TMED7, TMED9, TMEFF1, TMEM106A, TMEM106B, TMEM108, TMEM11, TMEM130, TMEM131L, TMEM132A, TMEM132D, TMEM154, TMEM158, TMEM167A, TMEM183A, TMEM191B, TMEM210, TMEM213, TMEM240, TMEM51, TMEM52, TMEM53, TMEM59, TMEM89, TMEM9, TMEM92, TMEM95, TMEM98, TMIGD1, TMIGD2, TMX1, TMX4, TNFRSF10C, TNFRSF11A, TNFRSF13B, TNFRSF13C, TNFRSF17, TNFRSF18, TNFRSF19, TNFRSF1A, TNFRSF1B, TNFRSF4, TNFRSF8, TNFSF13B, TNFSF14, TNFSF8, TNMD, TP53I13, TPBG, TPBGL, TRAF3IP3, TRAT1, TRDN, TREM1, TREM2, TREML1, TREML2, TREML4, TRIM55, TRIQK, TSC2, TTC14, TXNDC11, TXNDC15, TYRO3, TYROBP, TYRP1, ULBP1, ULBP2, UMODL1, UNC5B, UNC5D, UNC79, UPK2, UPK3A, UPK3B, UPK3BL1, VASN, VCAM1, VLDLR, VOPP1, VSIG1, VSIG10, VSIG10L, VSIG2, VSIG4, VSIG8, VSTM1, VSTM4, VSTM5, WDFY4, WDR11, WDR33, WHRN, WNT10A, XG, ZNRF3, ZP2, ZP3, ZPLD1

Column: elife-81398-fig2-data4.xlsx-S0081-A1-Symbol
Genes (1341): A3GALT2, ABHD13, ABHD2, ACP3, ACVR1, ACVR1B, ACVR1C, ACVR2A, ACVRL1, ADCK2, ADCK5, ADIG, AGER, ALCAM, ALK, AMIGO1, AMIGO2, AMIGO3, AMN, ANTKMT, ANTXR1, ANTXR2, AP5S1, APCDD1, APCDD1L, APLP1, APLP2, APMAP, APOL4, APP, AREG, AREL1, ARHGAP42, ARL10, ARMC10, ARMCX2, ARMCX3, ARMCX6, ARSD, ASGR2, ATPSCKMT, AVL9, AXL, BAMBI, BCAM, BDNF, BET1, BET1L, BLTP1, BMPR1A, BMPR1B, BOC, BRICD5, BST2, BTC, BTLA, BTN1A1, BTN3A1, BTN3A2, BTN3A3, BTNL8, BTNL9, C2CD2L, CABP7, CACHD1, CADM1, CADM2, CADM3, CADM4, CALN1, CALY, CCDC107, CCDC136, CCDC144A, CCDC167, CCDC47, CCL5, CCL7, CD109, CD163L1, CD164, CD164L2, CD180, CD1A, CD1B, CD1D, CD1E, CD200R1, CD207, CD209, CD22, CD226, CD244, CD247, CD248, CD27, CD274, CD276, CD28, CD300A, CD300C, CD300E, CD300LB, CD300LD, CD300LF, CD300LG, CD302, CD320, CD33, CD3D, CD3E, CD3G, CD40, CD44, CD46, CD48, CD5, CD55, CD58, CD59, CD6, CD68, CD69, CD7, CD70, CD72, CD74, CD79B, CD80, CD83, CD84, CD86, CD8B, CD93, CD96, CD99, CD99L2, CDCP1, CDH1, CDH10, CDH12, CDH15, CDH16, CDH17, CDH19, CDH2, CDH20, CDH23, CDH24, CDH26, CDH3, CDH4, CDH7, CDH8, CDHR1, CDHR2, CDHR3, CDHR4, CDHR5, CDON, CDRT15L2, CEACAM1, CEACAM20, CEACAM21, CEACAM3, CEACAM4, CEACAM6, CEACAM7, CEMIP2, CEND1, CFAP57, CHIC1, CHIC2, CHL1, CHODL, CHST9, CIP2A, CISD2, CKAP4, CLEC10A, CLEC12A, CLEC12B, CLEC14A, CLEC17A, CLEC1A, CLEC1B, CLEC2A, CLEC2L, CLEC4A, CLEC4C, CLEC4D, CLEC4E, CLEC4F, CLEC4G, CLEC4M, CLEC9A, CLMN, CLMP, CLSTN1, CLSTN2, CLSTN3, CNMD, CNPPD1, CNST, CNTFR, CNTN6, CNTNAP1, CNTNAP2, CNTNAP3, CNTNAP3B, CNTNAP4, CNTNAP5, COL13A1, COL17A1, COL25A1, COLEC12, CR1, CR2, CRB1, CRB2, CRB3, CRELD1, CRYAB, CSF1, CSF1R, CSF2RA, CSF2RB, CSMD1, CSMD2, CSMD3, CSPG5, CTLA4, CTXN1, CTXN2, CTXN3, CUZD1, CX3CL1, CXCL16, CYYR1, DAG1, DCAF17, DCAKD, DCBLD1, DCBLD2, DCC, DCHS1, DCHS2, DCP1B, DDR2, DENND1A, DENND1B, DENND3, DEUP1, DEXI, DGCR2, DLK1, DLK2, DLL1, DLL3, DLL4, DMRT2, DMXL2, DNAAF10, DNAJB12, DNAJB14, DNAJC1, DNAJC10, DNAJC11, DNAJC15, DNAJC16, DNAJC18, DNAJC30, DNAJC4, DNAJC5, DNAJC5B, DNAJC5G, DNER, DOK7, DONSON, DOP1A, DPH7, DSC1, DSC2, DSC3, DSCAM, DSCAML1, DSG1, DSG2, DSG3, DSG4, DYRK2, DZIP3, ECSCR, EDA, EDA2R, EDAR, EEF1E1, EFNA3, EFNA4, EFNA5, EFNB1, EFNB2, EFNB3, EGF, EGFR, EIF3L, ELAPOR1, ELAPOR2, ELFN1, ELFN2, ELMOD1, ELP6, EMCN, EMD, ENG, ENTREP1, EPB41L3, EPCAM, EPGN, EPHA10, EPHA2, EPHA7, EPHB1, EPHB3, EPHB4, EPOR, EQTN, ERLN, ERMAP, ERVMER34-1, ERVV-1, ESAM, ESYT2, ESYT3, EVA1A, EVA1C, EVC, EVC2, EVI2A, EXD2, F11R, F3, FAM162B, FAM163A, FAM163B, FAM171A1, FAM171A2, FAM171B, FAM187A, FAM187B, FAM209A, FAM234A, FAM3A, FAM3B, FAM3D, FASLG, FAT1, FAT2, FAT3, FCAMR, FCAR, FCER1A, FCER2, FCGR1A, FCGR2A, FCGR3B, FCMR, FCN1, FCRL1, FCRL3, FCRL4, FCRL5, FCRL6, FCRLA, FER1L6, FGFR1, FGFR2, FGFR3, FGFR4, FGFRL1, FIG4, FLRT1, FLRT2, FLRT3, FLT1, FLT3, FLT3LG, FLT4, FNDC3A, FNDC3B, FNDC4, FNDC5, FNDC9, FOCAD, FOLR2, FRAS1, FREM2, FRMD3, FRMD5, FSD1L, FUT3, GFRA1, GFRA3, GFRAL, GHR, GINM1, GLCCI1, GLIPR1, GLIPR1L2, GLT8D1, GP1BA, GP1BB, GP2, GP5, GP6, GP9, GPA33, GPATCH2L, GPC1, GPC3, GPC4, GPIHBP1, GPNMB, GPSM2, GRAMD1A, GRAMD1B, GRAMD1C, GRAMD2B, GREB1, GULP1, GYPA, GYPB, GYPC, GYPE, HACL2, HAPLN3, HAVCR1, HAVCR2, HBEGF, HBS1L, HCST, HEG1, HEPACAM, HEPHL1, HERPUD2, HHIP, HHLA2, HILPDA, HJV, HLA-A, HLA-B, HLA-C, HLA-DMA, HLA-DOA, HLA-DOB, HLA-DPA1, HLA-DPB1, HLA-DQA1, HLA-DQB1, HLA-DQB2, HLA-DRA, HLA-DRB5, HLA-E, HLA-G, HPS3, HRK, HTATIP2, ICA1, ICAM1, ICAM2, ICAM3, ICAM5, ICOS, ICOSLG, IER3, IFI30, IFI6, IFNAR1, IFNGR1, IFNLR1, IFRD1, IFRD2, IGDCC3, IGDCC4, IGF1R, IGF2, IGF2R, IGFALS, IGFLR1, IGSF11, IGSF23, IGSF3, IGSF5, IGSF8, IGSF9, IGSF9B, IL10RB, IL11RA, IL12A, IL12RB1, IL12RB2, IL13RA1, IL13RA2, IL15RA, IL17RA, IL17RB, IL17RC, IL17RD, IL17RE, IL18R1, IL18RAP, IL19, IL1R1, IL1R2, IL1RAP, IL1RAPL2, IL20RA, IL20RB, IL21R, IL22RA1, IL27RA, IL2RB, IL2RG, IL31RA, IL33R, IL36R, IL3RA, IL4R, IL5RA, IL6R, IL6ST, ILDR2, IMPG2, INSR, INSRR, INTS2, INTS5, IQCF1, IQCF3, IQCF5, IRAG2, ISLR2, ITFG1, ITGA10, ITGA11, ITGA2, ITGA2B, ITGA3, ITGA4, ITGA5, ITGA6, ITGA7, ITGA8, ITGA9, ITGAD, ITGAE, ITGAL, ITGAM, ITGAV, ITGAX, ITGB1, ITGB2, ITGB3, ITGB4, ITGB5, ITGB7, ITGB8, ITM2A, ITM2B, ITM2C, ITPRIP, ITPRIPL2, ITSN1, IZUMO1, IZUMO2, JAG1, JAG2, JAM2, JAM3, JPH1, JPH2, JPH3, JPH4, JTB, KANSL1L, KASH5, KDR, KHDC1, KIAA1549L, KIAA2013, KIR2DL3, KIR3DL1, KIR3DL2, KIR3DL3, KIRREL1, KIRREL2, KIRREL3, KIT, KITLG, KL, KLRC1, KLRC2, KLRC3, KLRD1, KLRF2, KLRG1, KLRG2, KLRK1, KREMEN1, KREMEN2, KTN1, L1CAM, LAG3, LAIR1, LAT, LAX1, LAYN, LCTL, LDLRAD1, LDLRAD3, LDLRAD4, LEMD1, LENG8, LIFR, LILRA1, LILRA2, LILRA4, LILRA5, LILRA6, LILRB2, LILRB3, LILRB4, LINGO1, LINGO2, LINGO3, LINGO4, LITAF, LMAN1, LMAN1L, LMAN2, LMO7, LMTK1, LMTK2, LMTK3, LRBA, LRCH1, LRCH3, LRCH4, LRFN1, LRFN2, LRFN4, LRFN5, LRIG1, LRIG2, LRIT1, LRIT2, LRP1, LRP10, LRP11, LRP12, LRP1B, LRP2, LRP3, LRP4, LRP6, LRP8, LRRC15, LRRC24, LRRC25, LRRC26, LRRC3, LRRC32, LRRC37A2, LRRC37A3, LRRC38, LRRC3B, LRRC3C, LRRC4, LRRC4B, LRRC4C, LRRC52, LRRC53, LRRC66, LRRC70, LRRN2, LRRN3, LRRN4, LRRN4CL, LRRTM1, LRRTM3, LRRTM4, LRTM1, LRTM2, LRTM3, LSAMP, LST1, LTBR, LTK, LY6D, LY6E, LY6G5C, LY6G6C, LY6G6D, LY6G6F, LY6K, LY9, LYNX1, LYPD3, LYPD5, LYVE1, M6PR, MADCAM1, MAGEA4, MAGED4, MAGED4B, MAGEH1, MAMDC4, MANSC1, MANSC4, MARCO, MCAM, MDFIC, MED23, MEGF10, MEGF11, MEGF8, MEGF9, MEMO1, MERTK, MET, MFAP3, MFAP3L, MFRP, MIA2, MICA, MICB, MIMS1, MINAR1, MINAR2, MKKS, MLANA, MLEC, MLLT10, MOSPD2, MPEG1, MPHOSPH10, MPL, MPZ, MPZL2, MR1, MRAP, MRAP2, MRC1, MRC2, MSLN, MSR1, MST1R, MTCL3, MTDH, MUC1, MUC12, MUC13, MUC16, MUC17, MUC21, MUC22, MUC3A, MUC4, MUCL3, MXRA8, MYEOV, MYOF, MYORG, MYRFL, NBAS, NBEA, NCEH1, NCLN, NCMAP, NCR1, NCR2, NCR3, NDN, NDRG2, NDUFC2-KCTD14, NECTIN1, NECTIN2, NECTIN4, NEGR1, NELL2, NEO1, NETO1, NETO2, NFAM1, NFASC, NGFR, NLGN1, NLGN2, NLGN3, NLGN4Y, NOMO1, NOMO2, NOMO3, NOTCH1, NOTCH2, NOTCH3, NOTCH4, NPDC1, NPHS1, NPHS2, NPR2, NPR3, NPTN, NRCAM, NRG1, NRG2, NRN1, NRP1, NRROS, NRXN1, NRXN2, NRXN3, NSG1, NTM, NTRK1, NTRK2, NTRK3, NUAK2, NXPE1, OC90, OGFOD3, OLR1, OPALIN, OSBPL5, OSBPL8, OSCAR, OSMR, OSTM1, OTOF, PACRG, PALD1, PARM1, PARVA, PCDH1, PCDH10, PCDH11X, PCDH12, PCDH15, PCDH17, PCDH18, PCDH19, PCDH7, PCDH8, PCDH9, PCDHA1, PCDHA12, PCDHA13, PCDHA3, PCDHA4, PCDHA6, PCDHA7, PCDHAC2, PCDHB1, PCDHB10, PCDHB11, PCDHB12, PCDHB13, PCDHB14, PCDHB15, PCDHB2, PCDHB3, PCDHB4, PCDHB5, PCDHB6, PCDHB7, PCDHB9, PCDHGA1, PCDHGA11, PCDHGA12, PCDHGA2, PCDHGA3, PCDHGA4, PCDHGA5, PCDHGA7, PCDHGB1, PCDHGB2, PCDHGB3, PCDHGB4, PCDHGB5, PCDHGB6, PCDHGC4, PCDHGC5, PCLO, PDCD1, PDCD1LG2, PDGFRA, PDGFRB, PDLIM5, PEAR1, PECAM1, PFDN1, PFN2, PGRMC1, PGRMC2, PI16, PIANP, PIGR, PIK3IP1, PILRA, PILRB, PKHD1, PKHD1L1, PLAAT1, PLAAT2, PLAAT4, PLAUR, PLIN1, PLIN5, PLSCR4, PLSCR5, PLVAP, PLXDC1, PLXNA1, PLXNA2, PLXNA3, PLXNA4, PLXNB2, PLXNB3, PLXNC1, PLXND1, PMEL, PMEPA1, PNLDC1, PODXL, PODXL2, POLR2J3, PPFIA1, PPP1R3A, PPP1R3F, PRAP1, PRIMA1, PRND, PRNP, PROCR, PROS1, PRRG1, PRRG2, PRRG3, PRRG4, PRUNE2, PSCA, PTGFRN, PTPRA, PTPRB, PTPRC, PTPRD, PTPRE, PTPRF, PTPRG, PTPRH, PTPRJ, PTPRK, PTPRM, PTPRN2, PTPRQ, PTPRR, PTPRS, PTPRT, PTPRU, PTPRZ1, PTTG1IP, PVR, PVRIG, RAET1E, RAET1G, RAET1L, RAMP1, RAMP2, RCAN2, RDH16, RECK, RELCH, RELL1, RELL2, RELT, RET, RGMB, RGS9BP, RGSL1, RMDN2, RNF112, RNF122, RNF144A, RNF144B, RNF148, RNF149, RNF152, RNF167, RNF180, RNF183, RNF222, RNF223, RNF24, RNF43, ROBO1, ROBO2, ROBO4, ROR1, ROR2, RPGR, RPRM, RPRML, RTBDN, RTL1, RTN4R, RTP1, RTP2, RTP3, RTP4, RYK, S100A10, SAA2-SAA4, SAMD5, SAYSD1, SCARA3, SCARA5, SCARB1, SCARB2, SCARF2, SCIMP, SDK2, SECTM1, SEL1L, SEL1L2, SELE, SELENOK, SELL, SELP, SELPLG, SEMA4A, SEMA4B, SEMA4C, SEMA4D, SEMA4F, SEMA4G, SEMA5A, SEMA5B, SEMA6A, SEMA6B, SEMA6C, SEMA6D, SEMA7A, SERAC1, SERTM1, SEZ6L, SEZ6L2, SGCA, SGCB, SGCG, SGCZ, SH3TC1, SHISAL1, SHISAL2A, SHISAL2B, SHLD2, SIGIRR, SIGLEC1, SIGLEC10, SIGLEC11, SIGLEC12, SIGLEC14, SIGLEC15, SIGLEC5, SIGLEC6, SIGLEC7, SIGLEC8, SIGLEC9, SIGLECL1, SIGMAR1, SIRPA, SIRPB1, SIRPB2, SIRPG, SIT1, SLAMF1, SLAMF6, SLAMF8, SLAMF9, SLFN12L, SLIT2, SLITRK1, SLITRK2, SLITRK3, SLITRK4, SLITRK5, SLITRK6, SLMAP, SMAGP, SMCO2, SMCO3, SMCO4, SMG8, SMG9, SMIM1, SMIM10, SMIM12, SMIM14, SMIM17, SMIM19, SMIM2, SMIM20, SMIM22, SMIM3, SMIM5, SMIM8, SMLR1, SMOC2, SMYD4, SNPH, SORCS1, SORCS2, SORCS3, SORL1, SPACA1, SPACA3, SPATA3, SPATA31D1, SPATA31E1, SPATA31F1, SPATA9, SPEM1, SPINT1, SPINT2, SPRED1, SPRED2, SPRY1, SPRY2, SPRY3, SPRY4, SSBP2, SSMEM1, ST14, STAB1, STAB2, STX10, STX12, STX16, STX18, STX1B, STX2, STX3, STX5, STX6, STX7, STX8, SUSD1, SUSD2, SUSD3, SUSD4, SUSD6, SYBU, SYT14, SYT15, SYT2, SYT3, SYT5, SYT6, SYT7, SYT8, SYT9, TACSTD2, TAPBPL, TAX1BP1, TBC1D23, TBC1D3, TBC1D30, TBC1D7, TCTA, TCTN2, TCTN3, TECTA, TECTB, TEK, TENM1, TENM3, TENM4, TEX101, TEX264, TEX29, TEX38, TFRC, TGFA, TGFBR1, TGFBR2, TGFBR3, THAP4, THBD, THSD1, THSD4, THSD7A, THSD7B, THY1, TIE1, TIMD4, TLR1, TLR10, TLR3, TLR4, TLR5, TLR7, TLR8, TMCO2, TMCO5A, TMED1, TMED10, TMED2, TMED3, TMED4, TMED5, TMED7, TMED9, TMEFF1, TMEM106A, TMEM106B, TMEM108, TMEM11, TMEM130, TMEM131L, TMEM132A, TMEM132B, TMEM132D, TMEM132E, TMEM154, TMEM158, TMEM167A, TMEM183A, TMEM190, TMEM191B, TMEM210, TMEM213, TMEM231, TMEM240, TMEM25, TMEM51, TMEM52, TMEM53, TMEM59, TMEM59L, TMEM89, TMEM9, TMEM92, TMEM95, TMEM98, TMEM9B, TMIGD1, TMIGD2, TMX1, TMX4, TNFRSF10B, TNFRSF10C, TNFRSF11A, TNFRSF12A, TNFRSF13B, TNFRSF13C, TNFRSF17, TNFRSF18, TNFRSF19, TNFRSF1A, TNFRSF1B, TNFRSF21, TNFRSF25, TNFRSF4, TNFRSF8, TNFSF13B, TNFSF14, TNFSF8, TNMD, TP53I13, TPBG, TPBGL, TRAF3IP3, TRAT1, TRDN, TREM1, TREM2, TREML1, TREML2, TREML4, TRIL, TRIM13, TRIM55, TRIM59, TRIQK, TSC2, TTC14, TTI2, TXNDC11, TXNDC15, TXNDC16, TYRO3, TYROBP, TYRP1, ULBP1, ULBP2, UMODL1, UNC5A, UNC5B, UNC5D, UNC79, UPK2, UPK3A, UPK3B, UPK3BL1, USH2A, VASN, VCAM1, VLDLR, VOPP1, VSIG1, VSIG10, VSIG10L, VSIG2, VSIG4, VSIG8, VSTM1, VSTM4, VSTM5, WDFY4, WDR11, WDR33, WHRN, WNT10A, WNT4, XG, ZAN, ZNRF3, ZNRF4, ZP1, ZP2, ZP3, ZPLD1
